Paper: PMC11568480
Source: Rummagene, which extracts columns of genes from supplementary tables. Genes are given as human symbols even where the study used another organism, and not in the table's order.

Column: NIHMS2031305-supplement-2.xlsx-Sheet1-Unnamed_7
Genes (1136): ACE ACE2 ACP3 ACP4 ACVR1B ACVR1C ACVR2A ACVR2B ACVRL1 ADAM11 ADAM12 ADAM15 ADAM17 ADAM18 ADAM19 ADAM2 ADAM20 ADAM21 ADAM22 ADAM23 ADAM28 ADAM29 ADAM30 ADAM32 ADAM33 ADAM7 ADAM8 ADAM9 ADGRA2 ADGRA3 ADGRF5 AGER AJAP1 ALCAM ALPL AMHR2 AMIGO1 AMIGO2 AMIGO3 AMN ANTXR1 ANTXR2 APCDD1 APLP1 APLP2 APMAP APOO APP AREG ARMH4 ART1 ART3 ART4 ASGR1 ASGR2 ATP1B1 ATRAID ATRNL1 AXL BACE1 BACE2 BAMBI BCAM BLVRB BMP10 BMP5 BMPR1A BMPR2 BOC BSG BST1 BST2 BTC BTLA BTN1A1 BTN2A1 BTN2A2 BTN3A1 BTN3A2 BTN3A3 BTNL2 BTNL3 BTNL8 BTNL9 C11orf24 C19orf18 C19orf38 C1orf159 C3orf18 C5orf15 CA12 CA14 CA4 CA9 CACHD1 CACNA2D3 CACNA2D4 CADM1 CADM2 CADM3 CADM4 CATSPERD CATSPERG CCDC107 CCDC47 CD101 CD109 CD14 CD160 CD163 CD164 CD164L2 CD177 CD180 CD19 CD1A CD1B CD1C CD1D CD1E CD2 CD200 CD200R1 CD200R1L CD207 CD22 CD226 CD24 CD244 CD248 CD27 CD274 CD276 CD28 CD300A CD300C CD300E CD300LB CD300LD CD300LF CD300LG CD302 CD320 CD33 CD34 CD3D CD3E CD3G CD4 CD40 CD44 CD46 CD47 CD48 CD5 CD52 CD55 CD58 CD6 CD68 CD69 CD7 CD72 CD79A CD79B CD80 CD83 CD84 CD86 CD8A CD8B CD93 CD96 CD99 CD99L2 CDCP1 CDH12 CDH13 CDH15 CDH16 CDH17 CDH18 CDH19 CDH2 CDH20 CDH22 CDH24 CDH26 CDH3 CDH4 CDH5 CDH6 CDH7 CDH8 CDH9 CDHR1 CDHR2 CDHR3 CDHR5 CDON CDRT15L2 CEACAM1 CEACAM16 CEACAM19 CEACAM20 CEACAM21 CEACAM3 CEACAM4 CEACAM5 CEACAM6 CEACAM7 CEACAM8 CFAP47 CFAP54 CHL1 CLCA2 CLCA4 CLEC10A CLEC12A CLEC12B CLEC14A CLEC17A CLEC2B CLEC2L CLEC4A CLEC4D CLEC4E CLEC4G CLEC5A CLEC7A CLEC9A CLMP CLSTN1 CLSTN2 CLSTN3 CLTRN CNMD CNTFR CNTN1 CNTN2 CNTN3 CNTN4 CNTN5 CNTN6 CNTNAP1 CNTNAP2 CNTNAP3 CNTNAP4 CNTNAP5 CORIN CPM CR1 CR2 CRB1 CRB2 CRB3 CRIM1 CRIPTO CRLF1 CRLF2 CRTAM CSF1 CSF1R CSF2RA CSF2RB CSF3R CT83 CTLA4 CUZD1 CX3CL1 CXADR CXCL16 CYYR1 DAG1 DCBLD1 DCC DCT DDR1 DDR2 DGCR2 DLK1 DLK2 DLL1 DLL3 DLL4 DNER DPEP1 DPEP2 DPEP3 DPP4 DPP6 DSC1 DSC2 DSC3 DSCAM DSCAML1 DSE DSG1 DSG2 DSG3 DSG4 EDA EDA2R EDAR EFNA3 EFNA5 EFNB1 EFNB2 EFNB3 EGF EGFR ELAPOR1 ELAPOR2 ELFN1 EMB EMC1 EMC7 EMCN ENG ENPEP ENPP5 ENTREP1 EPCAM EPGN EPHA1 EPHA10 EPHA2 EPHA3 EPHA4 EPHA7 EPHA8 EPHB1 EPHB2 EPHB3 EPHB4 EPHB6 EPOR EQTN ERBB2 ERBB3 ERBB4 EREG ERMAP ESAM EVA1C EVC2 EVI2A EVI2B F11R F3 FAM171A1 FAM171B FAM174A FAM187A FAM187B FAM209A FAM234B FAM241A FAM241B FAS FASLG FCAMR FCAR FCER1A FCER2 FCGR1A FCGR2A FCGR2B FCGR2C FCGR3A FCGR3B FCGRT FCMR FCRL1 FCRL2 FCRL3 FCRL4 FCRL5 FCRL6 FCRLA FGFR1 FGFR2 FGFR3 FGFR4 FGFRL1 FIBCD1 FIMP1 FLRT1 FLRT2 FLRT3 FLT1 FLT3 FLT3LG FLT4 FNDC3A FNDC3B FNDC4 FNDC9 FOLR1 FOLR2 FRMD3 FRMD5 FRRS1L FXYD4 FXYD5 GAS1 GFRA1 GFRA2 GFRA3 GFRAL GGT1 GHR GINM1 GLG1 GLIPR1 GLIPR1L2 GLMP GLT8D2 GML GNA13 GP1BA GP1BB GP2 GP5 GP6 GP9 GPA33 GPC1 GPC3 GPC4 GPC6 GPIHBP1 GPNMB GUCY2C GUCY2D GUCY2F GYPA GYPC HAVCR1 HAVCR2 HBEGF HEG1 HEPACAM HEPACAM2 HEPH HEPHL1 HFE HHLA2 HJV HYAL2 ICAM1 ICAM2 ICAM3 ICAM4 ICAM5 ICOS ICOSLG IFNAR1 IFNAR2 IFNGR1 IFNGR2 IFNLR1 IGDCC3 IGDCC4 IGF1R IGF2R IGFLR1 IGSF1 IGSF11 IGSF21 IGSF3 IGSF5 IGSF6 IGSF8 IGSF9 IGSF9B IL10RA IL10RB IL11RA IL12RB1 IL12RB2 IL13RA1 IL13RA2 IL15RA IL17RA IL17RC IL17RD IL17RE IL18R1 IL18RAP IL1R1 IL1R2 IL1RAP IL1RAPL1 IL1RAPL2 IL20RA IL20RB IL21R IL22RA1 IL23R IL27RA IL2RA IL2RB IL2RG IL31RA IL33R IL36R IL3RA IL4R IL5RA IL6R IL6ST IL7R IL9R ILDR1 ILDR2 IMPG2 INSR INSRR ISLR2 ITFG1 ITGA1 ITGA2B ITGA5 ITGB6 ITLN1 ITM2A ITM2B ITM2C IYD IZUMO1 JAG1 JAG2 JAM2 JAM3 JAML JTB KDR KIAA0319 KIAA0319L KIR2DL1 KIR2DL2 KIR2DL3 KIR2DL4 KIR2DS2 KIR2DS4 KIR3DL1 KIR3DL2 KIR3DL3 KIRREL1 KIRREL2 KIRREL3 KIT KITLG KL KLRB1 KLRC1 KLRC2 KLRD1 KLRF1 KLRG1 KLRK1 KREMEN1 L1CAM LAG3 LAIR1 LAMP3 LAMP5 LAYN LCTL LDLR LDLRAD1 LDLRAD3 LDLRAD4 LEPR LIFR LILRA1 LILRA2 LILRA4 LILRA5 LILRA6 LILRB1 LILRB2 LILRB3 LILRB4 LILRB5 LINGO1 LINGO2 LINGO3 LINGO4 LMLN LRCH1 LRCH4 LRFN1 LRFN2 LRFN3 LRFN4 LRFN5 LRIG1 LRIG2 LRIG3 LRIT1 LRIT2 LRIT3 LRP10 LRP11 LRP12 LRP3 LRP4 LRP5 LRP6 LRP8 LRPAP1 LRRC15 LRRC19 LRRC24 LRRC25 LRRC3 LRRC32 LRRC37B LRRC38 LRRC3B LRRC4 LRRC4B LRRC4C LRRC52 LRRC55 LRRC66 LRRN1 LRRN2 LRRN3 LRRN4 LRRN4CL LRRTM1 LRRTM2 LRRTM3 LRRTM4 LRTM1 LRTM2 LSAMP LSR LTAP1 LTBR LTK LVRN LY6D LY6E LY6G6C LY6G6D LY6G6F LY6H LY6K LY75 LY9 LYPD1 LYPD3 LYPD5 LYPD6 LYPD6B LYSMD3 LYSMD4 LYVE1 M6PR MADCAM1 MAG MAMDC4 MANSC1 MCAM MCEMP1 MDGA1 MDGA2 MEGF10 MEGF11 MEGF8 MEGF9 MELTF MEP1A MEP1B MERTK MEST MET MFAP3 MFAP3L MFRP MICA MICB MIEF1 MIEF2 MIGA1 MILR1 MINAR1 MME MMP14 MMP15 MMP16 MMP23B MMP24 MOG MPEG1 MPIG6B MPL MPZ MPZL1 MPZL2 MPZL3 MRC1 MRC2 MSLN MST1R MTNAP1 MUC13 MUC15 MUC21 MUSK MXRA5 MXRA8 MYEOV NAALAD2 NAALADL1 NAGPA NCAM1 NCAM2 NCR1 NCR2 NCR3 NCSTN NECTIN1 NECTIN2 NECTIN3 NECTIN4 NEGR1 NEO1 NETO2 NFAM1 NFASC NGFR NLGN1 NLGN3 NLGN4X NOMO1 NOTCH1 NOTCH2 NOTCH3 NOTCH4 NPDC1 NPHS1 NPTN NRCAM NRG1 NRG2 NRG4 NRN1 NRN1L NRP1 NRP2 NRROS NRXN1 NRXN2 NRXN3 NT5E NTM NTNG1 NTRK1 NTRK2 NTRK3 OMG OPCML OSMR OSTM1 P2RX2 PARM1 PBOV1 PCDH10 PCDH11Y PCDH12 PCDH17 PCDH18 PCDH19 PCDH20 PCDH9 PCDHA13 PCDHA7 PCDHA8 PCDHAC1 PCDHB1 PCDHB10 PCDHB11 PCDHB13 PCDHB3 PCDHB4 PCDHB5 PCDHB6 PCDHB7 PCDHB9 PCDHGA11 PCDHGA2 PCDHGA4 PCDHGA7 PCDHGA8 PCDHGA9 PCDHGB4 PCDHGB5 PCDHGC4 PCSK4 PDCD1 PDCD1LG2 PDGFRA PDGFRB PDPN PEAR1 PECAM1 PGBD5 PI16 PIANP PIGR PIK3IP1 PILRA PILRB PLA2R1 PLB1 PLSCR4 PLVAP PLXDC1 PLXDC2 PLXNA1 PLXNA4 PLXNB1 PLXNB2 PLXNB3 PLXNC1 PLXND1 PMEL PODXL PODXL2 PRLR PRND PRNP PROCR PRRG1 PRRG2 PRRG3 PRRG4 PRSS21 PRSS55 PRSS8 PRTG PTCRA PTGFRN PTK7 PTPRA PTPRB PTPRC PTPRD PTPRF PTPRG PTPRH PTPRJ PTPRK PTPRM PTPRN PTPRN2 PTPRO PTPRR PTPRS PTPRT PTPRU PTPRZ1 PVR QSOX1 QSOX2 RAET1E RAET1G RAET1L RAMP1 RAMP2 RAMP3 RARRES1 RECK RELT RET RGMA RGMB ROBO1 ROBO2 ROBO3 ROBO4 ROR1 ROR2 ROS1 RTN4R RTN4RL1 RTP3 RTP4 RYK SARAF SAYSD1 SCARB1 SCARF1 SCARF2 SCN1B SCN2B SCN3B SCN4B SDC1 SDC2 SDC3 SDC4 SDK1 SDK2 SECTM1 SEL1L3 SELE SELL SELPLG SEMA4A SEMA4B SEMA4C SEMA4D SEMA4F SEMA4G SEMA5A SEMA5B SEMA6A SEMA6B SEMA6C SEMA7A SERPINB7 SEZ6 SEZ6L SEZ6L2 SGCA SGCB SGCD SGCE SGCG SGCZ SHISA2 SHISA3 SHISA4 SHISA5 SIGIRR SIGLEC1 SIGLEC10 SIGLEC11 SIGLEC12 SIGLEC15 SIGLEC16 SIGLEC5 SIGLEC6 SIGLEC7 SIGLEC8 SIGLEC9 SIRPA SIRPB1 SIRPB2 SIRPD SIRPG SLAMF1 SLAMF6 SLAMF7 SLAMF8 SLAMF9 SLITRK1 SLITRK2 SLITRK3 SLITRK4 SLITRK6 SMIM14 SMIM8 SNORC SNPH SORCS1 SORL1 SORT1 SPACA1 SPACA4 SPATA31A1 SPATA31A3 SPATA31A5 SPATA31A7 SPATA31E1 SPATA9 SPINT1 SPINT2 SPN ST14 STAB1 STAB2 STIM1 SUSD1 SUSD2 SUSD3 SUSD4 SUSD5 TACSTD2 TAPBPL TARM1 TCP11 TCTN2 TCTN3 TECTA TECTB TEK TEX101 TEX29 TFR2 TGFA TGFBR1 TGFBR2 TGFBR3 TGOLN2 THBD THSD1 THSD7A THSD7B THY1 TIE1 TIGIT TIMD4 TLR1 TLR10 TLR2 TLR3 TLR4 TLR5 TLR6 TLR8 TLR9 TMEFF1 TMEFF2 TMEM106A TMEM108 TMEM119 TMEM123 TMEM130 TMEM132A TMEM132E TMEM154 TMEM156 TMEM158 TMEM167A TMEM183A TMEM190 TMEM207 TMEM25 TMEM53 TMEM59 TMEM59L TMEM81 TMEM95 TMEM98 TMEM9B TMIE TMIGD1 TMIGD2 TMPRSS11D TMPRSS11F TMPRSS12 TMPRSS13 TMPRSS4 TMPRSS5 TMPRSS7 TMX4 TNFRSF10A TNFRSF10B TNFRSF10C TNFRSF10D TNFRSF11A TNFRSF12A TNFRSF13B TNFRSF13C TNFRSF14 TNFRSF17 TNFRSF18 TNFRSF19 TNFRSF1A TNFRSF1B TNFRSF21 TNFRSF25 TNFRSF4 TNFRSF8 TNFRSF9 TNFSF10 TNFSF14 TNFSF15 TNFSF18 TNFSF8 TNFSF9 TNMD TPBG TPO TPSG1 TRABD2A TREH TREM1 TREM2 TREML1 TREML2 TREML4 TRHDE TRIL TXNDC15 TYRO3 TYRP1 ULBP1 ULBP2 ULBP3 UMOD UNC5A UNC5B UNC5C UNC5D UPK3BL1 UQCC4 UXS1 VASN VCAM1 VLDLR VSIG1 VSIG10 VSIG2 VSIG4 VSIR VSTM1 VSTM2B VSTM4 VTCN1 WBP1 WDR11 ZAN ZBED8L ZP1 ZP2 ZP3 ZP4 ZPLD1

Column: NIHMS2031305-supplement-3.xlsx-Sheet1-Unnamed_3
Genes (1137): ACE ACE2 ACP3 ACP4 ACVR1B ACVR1C ACVR2A ACVR2B ACVRL1 ADAM11 ADAM12 ADAM15 ADAM17 ADAM18 ADAM19 ADAM2 ADAM20 ADAM21 ADAM22 ADAM23 ADAM28 ADAM29 ADAM30 ADAM32 ADAM33 ADAM7 ADAM8 ADAM9 ADGRA2 ADGRA3 ADGRF5 AGER AJAP1 ALCAM ALPL AMHR2 AMIGO1 AMIGO2 AMIGO3 AMN ANTXR1 ANTXR2 APCDD1 APLP1 APLP2 APMAP APOO APP AREG ARMH4 ART1 ART3 ART4 ASGR1 ASGR2 ATP1B1 ATRAID ATRNL1 AXL BACE1 BACE2 BAMBI BCAM BLVRB BMP10 BMP5 BMPR1A BMPR2 BOC BSG BST1 BST2 BTC BTLA BTN1A1 BTN2A1 BTN2A2 BTN3A1 BTN3A2 BTN3A3 BTNL2 BTNL3 BTNL8 BTNL9 C11orf24 C19orf18 C19orf38 C1orf159 C3orf18 C5orf15 CA12 CA14 CA4 CA9 CACHD1 CACNA2D3 CACNA2D4 CADM1 CADM2 CADM3 CADM4 CATSPERD CATSPERG CCDC107 CCDC47 CD101 CD109 CD14 CD160 CD163 CD164 CD164L2 CD177 CD180 CD19 CD1A CD1B CD1C CD1D CD1E CD2 CD200 CD200R1 CD200R1L CD207 CD22 CD226 CD24 CD244 CD248 CD27 CD274 CD276 CD28 CD300A CD300C CD300E CD300LB CD300LD CD300LF CD300LG CD302 CD320 CD33 CD34 CD3D CD3E CD3G CD4 CD40 CD44 CD46 CD47 CD48 CD5 CD52 CD55 CD58 CD6 CD68 CD69 CD7 CD72 CD79A CD79B CD80 CD83 CD84 CD86 CD8A CD8B CD93 CD96 CD99 CD99L2 CDCP1 CDH12 CDH13 CDH15 CDH16 CDH17 CDH18 CDH19 CDH2 CDH20 CDH22 CDH24 CDH26 CDH3 CDH4 CDH5 CDH6 CDH7 CDH8 CDH9 CDHR1 CDHR2 CDHR3 CDHR5 CDON CDRT15L2 CEACAM1 CEACAM16 CEACAM19 CEACAM20 CEACAM21 CEACAM3 CEACAM4 CEACAM5 CEACAM6 CEACAM7 CEACAM8 CFAP47 CFAP54 CHL1 CLCA2 CLCA4 CLEC10A CLEC12A CLEC12B CLEC14A CLEC17A CLEC2B CLEC2L CLEC4A CLEC4D CLEC4E CLEC4G CLEC5A CLEC7A CLEC9A CLMP CLSTN1 CLSTN2 CLSTN3 CLTRN CNMD CNTFR CNTN1 CNTN2 CNTN3 CNTN4 CNTN5 CNTN6 CNTNAP1 CNTNAP2 CNTNAP3 CNTNAP4 CNTNAP5 CORIN CPM CR1 CR2 CRB1 CRB2 CRB3 CRIM1 CRIPTO CRLF1 CRLF2 CRTAM CSF1 CSF1R CSF2RA CSF2RB CSF3R CT83 CTLA4 CUZD1 CX3CL1 CXADR CXCL16 CYYR1 DAG1 DCBLD1 DCC DCT DDR1 DDR2 DGCR2 DLK1 DLK2 DLL1 DLL3 DLL4 DNER DPEP1 DPEP2 DPEP3 DPP4 DPP6 DSC1 DSC2 DSC3 DSCAM DSCAML1 DSE DSG1 DSG2 DSG3 DSG4 EDA EDA2R EDAR EFNA3 EFNA5 EFNB1 EFNB2 EFNB3 EGF EGFR ELAPOR1 ELAPOR2 ELFN1 EMB EMC1 EMC7 EMCN ENG ENPEP ENPP5 ENTREP1 EPCAM EPGN EPHA1 EPHA10 EPHA2 EPHA3 EPHA4 EPHA7 EPHA8 EPHB1 EPHB2 EPHB3 EPHB4 EPHB6 EPOR EQTN ERBB2 ERBB3 ERBB4 EREG ERMAP ESAM EVA1C EVC2 EVI2A EVI2B F11R F3 FAM171A1 FAM171B FAM174A FAM187A FAM187B FAM209A FAM234B FAM241A FAM241B FAS FASLG FCAMR FCAR FCER1A FCER2 FCGR1A FCGR2A FCGR2B FCGR2C FCGR3A FCGR3B FCGRT FCMR FCRL1 FCRL2 FCRL3 FCRL4 FCRL5 FCRL6 FCRLA FGFR1 FGFR2 FGFR3 FGFR4 FGFRL1 FIBCD1 FIMP1 FLRT1 FLRT2 FLRT3 FLT1 FLT3 FLT3LG FLT4 FNDC3A FNDC3B FNDC4 FNDC9 FOLR1 FOLR2 FRMD3 FRMD5 FRRS1L FXYD4 FXYD5 GAS1 GFRA1 GFRA2 GFRA3 GFRAL GGT1 GHR GINM1 GLG1 GLIPR1 GLIPR1L2 GLMP GLT8D2 GML GNA13 GP1BA GP1BB GP2 GP5 GP6 GP9 GPA33 GPC1 GPC3 GPC4 GPC6 GPIHBP1 GPNMB GUCY2C GUCY2D GUCY2F GYPA GYPC HAVCR1 HAVCR2 HBEGF HEG1 HEPACAM HEPACAM2 HEPH HEPHL1 HFE HHLA2 HJV HYAL2 ICAM1 ICAM2 ICAM3 ICAM4 ICAM5 ICOS ICOSLG ID1 IFNAR1 IFNAR2 IFNGR1 IFNGR2 IFNLR1 IGDCC3 IGDCC4 IGF1R IGF2R IGFLR1 IGSF1 IGSF11 IGSF21 IGSF3 IGSF5 IGSF6 IGSF8 IGSF9 IGSF9B IL10RA IL10RB IL11RA IL12RB1 IL12RB2 IL13RA1 IL13RA2 IL15RA IL17RA IL17RC IL17RD IL17RE IL18R1 IL18RAP IL1R1 IL1R2 IL1RAP IL1RAPL1 IL1RAPL2 IL20RA IL20RB IL21R IL22RA1 IL23R IL27RA IL2RA IL2RB IL2RG IL31RA IL33R IL36R IL3RA IL4R IL5RA IL6R IL6ST IL7R IL9R ILDR1 ILDR2 IMPG2 INSR INSRR ISLR2 ITFG1 ITGA1 ITGA2B ITGA5 ITGB6 ITLN1 ITM2A ITM2B ITM2C IYD IZUMO1 JAG1 JAG2 JAM2 JAM3 JAML JTB KDR KIAA0319 KIAA0319L KIR2DL1 KIR2DL2 KIR2DL3 KIR2DL4 KIR2DS2 KIR2DS4 KIR3DL1 KIR3DL2 KIR3DL3 KIRREL1 KIRREL2 KIRREL3 KIT KITLG KL KLRB1 KLRC1 KLRC2 KLRD1 KLRF1 KLRG1 KLRK1 KREMEN1 L1CAM LAG3 LAIR1 LAMP3 LAMP5 LAYN LCTL LDLR LDLRAD1 LDLRAD3 LDLRAD4 LEPR LIFR LILRA1 LILRA2 LILRA4 LILRA5 LILRA6 LILRB1 LILRB2 LILRB3 LILRB4 LILRB5 LINGO1 LINGO2 LINGO3 LINGO4 LMLN LRCH1 LRCH4 LRFN1 LRFN2 LRFN3 LRFN4 LRFN5 LRIG1 LRIG2 LRIG3 LRIT1 LRIT2 LRIT3 LRP10 LRP11 LRP12 LRP3 LRP4 LRP5 LRP6 LRP8 LRPAP1 LRRC15 LRRC19 LRRC24 LRRC25 LRRC3 LRRC32 LRRC37B LRRC38 LRRC3B LRRC4 LRRC4B LRRC4C LRRC52 LRRC55 LRRC66 LRRN1 LRRN2 LRRN3 LRRN4 LRRN4CL LRRTM1 LRRTM2 LRRTM3 LRRTM4 LRTM1 LRTM2 LSAMP LSR LTAP1 LTBR LTK LVRN LY6D LY6E LY6G6C LY6G6D LY6G6F LY6H LY6K LY75 LY9 LYPD1 LYPD3 LYPD5 LYPD6 LYPD6B LYSMD3 LYSMD4 LYVE1 M6PR MADCAM1 MAG MAMDC4 MANSC1 MCAM MCEMP1 MDGA1 MDGA2 MEGF10 MEGF11 MEGF8 MEGF9 MELTF MEP1A MEP1B MERTK MEST MET MFAP3 MFAP3L MFRP MICA MICB MIEF1 MIEF2 MIGA1 MILR1 MINAR1 MME MMP14 MMP15 MMP16 MMP23B MMP24 MOG MPEG1 MPIG6B MPL MPZ MPZL1 MPZL2 MPZL3 MRC1 MRC2 MSLN MST1R MTNAP1 MUC13 MUC15 MUC21 MUSK MXRA5 MXRA8 MYEOV NAALAD2 NAALADL1 NAGPA NCAM1 NCAM2 NCR1 NCR2 NCR3 NCSTN NECTIN1 NECTIN2 NECTIN3 NECTIN4 NEGR1 NEO1 NETO2 NFAM1 NFASC NGFR NLGN1 NLGN3 NLGN4X NOMO1 NOTCH1 NOTCH2 NOTCH3 NOTCH4 NPDC1 NPHS1 NPTN NRCAM NRG1 NRG2 NRG4 NRN1 NRN1L NRP1 NRP2 NRROS NRXN1 NRXN2 NRXN3 NT5E NTM NTNG1 NTRK1 NTRK2 NTRK3 OMG OPCML OSMR OSTM1 P2RX2 PARM1 PBOV1 PCDH10 PCDH11Y PCDH12 PCDH17 PCDH18 PCDH19 PCDH20 PCDH9 PCDHA13 PCDHA7 PCDHA8 PCDHAC1 PCDHB1 PCDHB10 PCDHB11 PCDHB13 PCDHB3 PCDHB4 PCDHB5 PCDHB6 PCDHB7 PCDHB9 PCDHGA11 PCDHGA2 PCDHGA4 PCDHGA7 PCDHGA8 PCDHGA9 PCDHGB4 PCDHGB5 PCDHGC4 PCSK4 PDCD1 PDCD1LG2 PDGFRA PDGFRB PDPN PEAR1 PECAM1 PGBD5 PI16 PIANP PIGR PIK3IP1 PILRA PILRB PLA2R1 PLB1 PLSCR4 PLVAP PLXDC1 PLXDC2 PLXNA1 PLXNA4 PLXNB1 PLXNB2 PLXNB3 PLXNC1 PLXND1 PMEL PODXL PODXL2 PRLR PRND PRNP PROCR PRRG1 PRRG2 PRRG3 PRRG4 PRSS21 PRSS55 PRSS8 PRTG PTCRA PTGFRN PTK7 PTPRA PTPRB PTPRC PTPRD PTPRF PTPRG PTPRH PTPRJ PTPRK PTPRM PTPRN PTPRN2 PTPRO PTPRR PTPRS PTPRT PTPRU PTPRZ1 PVR QSOX1 QSOX2 RAET1E RAET1G RAET1L RAMP1 RAMP2 RAMP3 RARRES1 RECK RELT RET RGMA RGMB ROBO1 ROBO2 ROBO3 ROBO4 ROR1 ROR2 ROS1 RTN4R RTN4RL1 RTP3 RTP4 RYK SARAF SAYSD1 SCARB1 SCARF1 SCARF2 SCN1B SCN2B SCN3B SCN4B SDC1 SDC2 SDC3 SDC4 SDK1 SDK2 SECTM1 SEL1L3 SELE SELL SELPLG SEMA4A SEMA4B SEMA4C SEMA4D SEMA4F SEMA4G SEMA5A SEMA5B SEMA6A SEMA6B SEMA6C SEMA7A SERPINB7 SEZ6 SEZ6L SEZ6L2 SGCA SGCB SGCD SGCE SGCG SGCZ SHISA2 SHISA3 SHISA4 SHISA5 SIGIRR SIGLEC1 SIGLEC10 SIGLEC11 SIGLEC12 SIGLEC15 SIGLEC16 SIGLEC5 SIGLEC6 SIGLEC7 SIGLEC8 SIGLEC9 SIRPA SIRPB1 SIRPB2 SIRPD SIRPG SLAMF1 SLAMF6 SLAMF7 SLAMF8 SLAMF9 SLITRK1 SLITRK2 SLITRK3 SLITRK4 SLITRK6 SMIM14 SMIM8 SNORC SNPH SORCS1 SORL1 SORT1 SPACA1 SPACA4 SPATA31A1 SPATA31A3 SPATA31A5 SPATA31A7 SPATA31E1 SPATA9 SPINT1 SPINT2 SPN ST14 STAB1 STAB2 STIM1 SUSD1 SUSD2 SUSD3 SUSD4 SUSD5 TACSTD2 TAPBPL TARM1 TCP11 TCTN2 TCTN3 TECTA TECTB TEK TEX101 TEX29 TFR2 TGFA TGFBR1 TGFBR2 TGFBR3 TGOLN2 THBD THSD1 THSD7A THSD7B THY1 TIE1 TIGIT TIMD4 TLR1 TLR10 TLR2 TLR3 TLR4 TLR5 TLR6 TLR8 TLR9 TMEFF1 TMEFF2 TMEM106A TMEM108 TMEM119 TMEM123 TMEM130 TMEM132A TMEM132E TMEM154 TMEM156 TMEM158 TMEM167A TMEM183A TMEM190 TMEM207 TMEM25 TMEM53 TMEM59 TMEM59L TMEM81 TMEM95 TMEM98 TMEM9B TMIE TMIGD1 TMIGD2 TMPRSS11D TMPRSS11F TMPRSS12 TMPRSS13 TMPRSS4 TMPRSS5 TMPRSS7 TMX4 TNFRSF10A TNFRSF10B TNFRSF10C TNFRSF10D TNFRSF11A TNFRSF12A TNFRSF13B TNFRSF13C TNFRSF14 TNFRSF17 TNFRSF18 TNFRSF19 TNFRSF1A TNFRSF1B TNFRSF21 TNFRSF25 TNFRSF4 TNFRSF8 TNFRSF9 TNFSF10 TNFSF14 TNFSF15 TNFSF18 TNFSF8 TNFSF9 TNMD TPBG TPO TPSG1 TRABD2A TREH TREM1 TREM2 TREML1 TREML2 TREML4 TRHDE TRIL TXNDC15 TYRO3 TYRP1 ULBP1 ULBP2 ULBP3 UMOD UNC5A UNC5B UNC5C UNC5D UPK3BL1 UQCC4 UXS1 VASN VCAM1 VLDLR VSIG1 VSIG10 VSIG2 VSIG4 VSIR VSTM1 VSTM2B VSTM4 VTCN1 WBP1 WDR11 ZAN ZBED8L ZP1 ZP2 ZP3 ZP4 ZPLD1
